Paper: PMC7176739 (part 2 of 8)
Source: Rummagene, which extracts columns of genes from supplementary tables. Genes are given as human symbols even where the study used another organism, and not in the table's order.

Column: 41467_2020_15521_MOESM4_ESM.xlsx-1_7_MM1S_10_nM_Cfz_phospho-Gene
Caption: phosphorylation and the IR signature are causally linked. To investigate this question, we considered SRSF**1**  Supplementary Data 1
Genes (827): PRKDC, MTDH, NOB1, SLCO4A1, LMNA, MPST, YRDC, PAK2, GAPDH, PSMD8, HDAC2, PML, SRSF10, DENND4A, HMGN3, KPNA6, RABL6, NF2, SRRT, PHF10, BAD, ESYT1, SF1, ZFYVE19, CEP250, KIF18B, MYO18A, MAPK6, RAB11FIP5, TOMM70, LARP7, ZNF446, CD44, KIF4A, MTOR, YBX1, EIF4B, WDR26, DPY19L1, MAP7D3, ANKRD12, COPA, PAXBP1, SNW1, TBC1D4, RABGGTB, SNRNP70, RPL12, HNRNPM, GBF1, TRAFD1, WDR44, NUCLEOLIN, NUP35, NTHL1, RRP1B, SMARCC1, SERBP1, RALBP1, STK11, TRAF3IP3, RPS6KA3, PRPSAP2, DDX21, SIRT6, EIF2A, HSPD1, NAB1, PRKAR1A, USP24, BICD2, PPIL1, ZC3HAV1, GAPVD1, USP5, NOL8, SAAL1, STK11IP, JPT1, PDCD4, LSR, RASAL3, PI4KB, SRRM1, CDYL, KLC4, TERF1, MDN1, RBMXL1, ARID5A, MORC2, PSMA5, PDS5B, ZNF740, CDK7, ARHGAP30, ATG9A, SIN3A, BPTF, RRBP1, HSH2D, SEC31A, PUM2, H1-3, KAT6A, USP20, IRF2BPL, SMC3, SASH3, DCP1B, MEPCE, POLR1F, LARP4B, HNRNPH1, PGRMC2, HEMGN, KHSRP, UGP2, RCC1, HNRNPA2B1, RBM10, NOP56, FRMD8, SRSF4, PHIP, RBM12B, SSB, DSN1, ATRX, AP3B1, MTFR1L, SRSF7, PIKFYVE, WDR77, CTDSPL2, LRWD1, SAMD1, IQSEC1, INPP4A, PHF3, PWP1, XRN2, UIMC1, ATAD2, CASC3, EAF2, CLASRP, UTP18, H1-5, MAP1S, ZFAND5, DPM1, RIC1, ITGA4, CD74, ICE1, SUB1, PPP1R12A, OARD1, YBX3, RSRC2, SRSF6, CNOT4, PI4KA, TRIM25, CBFB, NMD3, HDAC1, PPHLN1, OSBPL7, LMNB2, SYNGR2, NCAPG, EIF2S2, TRA2B, DNMT1, PPP1R10, MAP3K2, NUP214, TRIM28, SLBP, RBM4, MELK, ZNF318, ZNF316, LCP1, CDK14, TPX2, FUNDC2, REPS1, PCM1, RPUSD2, CAMKK2, HMGN2, SPEN, HJURP, SNTB2, LDLRAP1, ZMYND8, PDS5A, ZNF609, ZNF217, TOR1AIP1, CENPA, EEF1D, MCMBP, MAX, MYH9, P2RY8, CYBA, PEA15, TCEA1, SCAF1, UBAC1, COBLL1, PRKAR2A, SART3, SRFBP1, ARID1A, CFL1, ARL6IP4, UBAP2L, PRKD3, PLCL2, MARCKSL1, ACAP2, CNOT12, KIF21A, NUP88, DEPTOR, ZFC3H1, TMF1, ARHGAP45, C1orf35, SCYL2, PPP1R7, ILF3, ARMCX3, CDV3, ZBTB21, DOCK9, MED1, FLI1, BRD4, RFX5, F11R, POC5, HUWE1, IRS2, NEK1, HSP90AB1, CHCHD3, EPB41, RNPS1, DTNA, RUNX2, EAF1, AKAP13, DHCR7, MYBBP1A, PTOV1, HNRNPA1, RSF1, NSFL1C, NRBP1, TJP2, SQSTM1, SZRD1, ARHGEF6, NUP210, HTT, DMXL1, CLTC, WDR33, NUP93, ZCCHC8, CHAMP1, TIMM44, NIPBL, SP100, IRF2BP2, CCM2, PGRMC1, NOLC1, ZBED6, COPB2, ARHGEF2, UBE2O, BCLAF1, UBR4, SLC9A1, FOXK1, C9orf78, CDK13, LIG3, RPRD2, RETREG3, EIF4G3, SRRM2, ARHGEF18, CARHSP1, NOP58, TBC1D5, PEX19, KIF13B, NGDN, ESF1, DDX24, EIF3F, PRP4K, CUL4A, STK24, CCDC9, OXR1, NOP2, EPS15L1, ARID4B, FKBP5, DUT, PBXIP1, NDRG1, VPS50, SCAMP3, NFIL3, RIC8A, AMBRA1, MAST2, KDM2A, LUC7L3, KTN1, CHD8, FLCN, KRI1, SRPK2, SRSF2, IRAG2, CHAF1A, USP39, C1orf52, HSPB1, ZFP36L1, RBM25, PPIG, ABCF1, PAK1, GOSR1, TMSB4X, HMG20A, THUMPD1, PTMA, STMN1, SUFU, RNF25, TRPT1, GAB1, R3HDM1, ALG3, CENPI, VDAC3, BRD1, SPAG1, ARID3A, TMPO, SFSWAP, GTF3C1, CLASP2, ESCO2, STT3B, CTPS1, SLIRP, HDGFL2, THOC2, EIF4G1, SAMHD1, BAG3, KCNAB2, KNL1, MARF1, DPF2, SYNRG, PIAS1, RALGPS2, PRRC2A, PBRM1, ACLY, HIRIP3, AFDN, RPS3, C1orf226, GTF3C2, ARHGEF12, CCNL2, SELPLG, VPS13C, SMC4, EML4, ARHGAP1, SLC4A7, SLC4A1AP, RNF20, ZRSR2, AARS1, SLC35B2, CCDC86, RAF1, ISCU, SPTBN1, TMCC2, EIF5B, SH3GL1, PSMD11, SLC3A2, CHD7, XRCC1, GLYR1, ZDHHC5, MEF2A, RBBP6, AAAS, LASP1, PSD4, CDK2, BYSL, PRRC2C, POGZ, EDC4, ACIN1, MFF, IL16, ZC3H18, EP400, PAXX, CLK3, PSIP1, STUB1, BOD1L1, VPS4B, CLN3, TP53BP1, LNPEP, SMARCAD1, SAP130, CHEK1, SMARCA2, BAZ2A, SIPA1L1, MAPK14, CAMKK1, G3BP2, RBM14, MCM4, RANBP3, CAD, RPTOR, PRPF3, BLNK, CLNS1A, HSP90AA1, VIM, BABAM1, RFC3, PHC3, SAFB, STMN2, BANF1, LIME1, LARP1, NCOR1, ZNF652, HMGA1, CTR9, LYN, STK3, PARN, SUMO1, CCDC88B, CCNK, NAP1L4, TOP2A, AMPD2, U2AF2, MPRIP, MAP2K2, SON, MAP4, MARK2, RICTOR, NHERF1, PRKRA, ASH2L, EIF4EBP1, STIM1, ZC3H15, HS1BP3, PBDC1, ITSN2, CREB1, ZMYND12, GPATCH8, KRR1, ACTR8, RB1, ARHGEF7, MYO9B, RAD18, HSPH1, AHCTF1, KIDINS220, SCAF11, TRA2A, PCYT1A, PSMD1, CDK12, TOP2B, SRSF11, AP3D1, PNN, CTNNB1, DIS3L2, ZRANB2, ZC3H11A, CANX, TMX2, FNDC3B, RBMX, NCOA5, HNRNPA3, WRNIP1, CCNL1, RBM15, TTC4, SGTA, SMG7, HNRNPU, RBM17, ARHGAP31, UBR5, MED14, HMGN1, TMCC3, IARS1, EEF2, SART1, SMARCA5, NUP98, SRSF1, NUDC, DYNC1H1, SMARCA4, RABEP1, KAT5, TRMT1, RCSD1, HARS2, PLEKHA2, CADPS2, ZNF768, DCAF5, GRK2, CAP1, LSP1, MATR3, TASOR, RBM22, TOP1, SEC22B, H1-2, TFPT, RPS6, ABI1, SEC61B, HDGF, ANKZF1, DDX42, LIG1, NBEAL2, YTHDC1, SH3BP1, DNM1L, RALY, AGAP2, NOM1, RBM8A, SEPTIN9, ZFR, LEO1, PSMB10, TP53BP2, DCAF10, PPP1R18, MDC1, RMDN3, NUMA1, LMO7, TPD52L2, RBM5, GTF2F1, SPTAN1, BCKDHA, ATN1, PPP2R5D, TXLNA, PLA2G4A, WAPL, HNRNPK, ARAF, FIP1L1, SNAPIN, TTC33, SP1, FAM53B, NBN, FXR1, TMC8, RBM6, PHRF1, RPS27, IFI16, SPECC1, COG5, TRIP12, CYTIP, ITPR3, ACTL6A, CERS2, CARMIL2, NSUN2, OGFR, KANSL1, ZNF638, HOMER3, DOCK8, SACK1G, PDCD5, VGLL4, RGS14, CLASP1, EML3, PPFIBP2, AKAP17A, SRPK1, MYCBP2, DSP, NUF2, HNRNPH2, REEP4, KLC1, PALM2AKAP2, ELF1, USP8, ACACA, RIF1, TCF3, AAK1, KHDRBS1, ZC3H14, PSME2, SH2D3C, ADD3, POLR2A, VDAC1, NCOA2, WAC, ZC3HC1, DUSP22, SETD2, BCR, LMNB1, THRAP3, DDB2, PKP2, TBC1D1, DOCK2, MED24, PRKD2, STK10, NPM1, UBE2J1, PELP1, PUM1, MARCKS, HAT1, AKAP8, BRD7, MKI67, EIF4A3, SNRNP200, DBNL, PYCR2, RBM15B, FLII, ARGLU1, TPD52, RBBP8, SRSF3, CDK11A, TLE3, MLLT6, DIDO1, BCOR, YEATS2, DHX16, PHF8, NAV1, PDHA1, FMNL1, DYNC1LI1, LSM14A, UBE4B, UBN1, CDCA5, YAF2, MCM2, OCIAD1, JAKMIP1, ZZEF1, H1-4, WIZ, TMX1, BNIP2, STOML2, FNBP4, ZC3H13, CDK17, FAM53C, FOXO3, RBM39, POLD3, GTPBP1, NELFE, GPBP1, COIL, SLC12A7, TRAM2, BIN2, SDE2, UFD1, BUD13, RPL23A, SRSF5, GFPT1, SKIC2, PSMD2, RAVER1, CCNY, TBC1D10B, USP36, SLC38A1, ATP13A3, SMARCC2, CDK3, SGPP1, SLTM, PFKL, TERF2IP, CAMSAP2, SEC16A, STRIP1, PIEZO1, KIAA1217, UBA1, TRUB1, EIF2B5, ATF7IP, HSF1, SIRT1, GIGYF2, SDAD1, ALDOA, RANBP2, CIC, RFC1, ZBTB38, PALD1, ENSA, RBM4B, C2CD5, ZNF687, BRAF, STIM2, GGA3, PRDM1, NUCKS1, AP1AR, EHBP1L1, HTATSF1, ATXN2L, PATL1, POLR3E, RPL14, SCRIB, AEBP2, PAPOLG, ELL, VPS26B, GNL1, XRCC6, TCOF1, RHBDD1, IWS1, CENPC, DKC1, ADD1, USP16, GTF2I, CHAF1B, PEX16, TNS3, KLC2, CD2BP2, SF3B2, AGTPBP1, PSMA3, PRPF38B, INCENP, MEF2C, DDX39A, BAZ1B, FBL, H1-10, NRDC, COPE, PANK2, ERICH1, XPR1, SCML2, PSMF1

Column: 41467_2020_15521_MOESM4_ESM.xlsx-1_8_MM1S_10_uM_Melph_phospho-Gene
Caption: phosphorylation and the IR signature are causally linked. To investigate this question, we considered SRSF**1**  Supplementary Data 1
Genes (1307): ARID5A, C2CD5, MARCKSL1, SMARCAD1, SND1, CWF19L2, DBN1, USP15, ALG3, MKI67, FAM76B, MAP4K4, NTHL1, RABEP1, SIRT6, PARP1, RECQL5, ZBP1, ARHGEF1, PSD4, ZNF609, EIF2S2, VGLL4, ANKZF1, STOML2, CLTC, API5, FNBP1, PPP1R10, YAF2, STK10, LMNA, SMARCA2, OGFR, RBM25, ATP5F1A, TSC2, UTP20, SLC4A1AP, NCOR1, GOLGA4, DDX51, SSR3, PRKD1, PRR12, PDAP1, SLC35H1, TALDO1, TASOR, RALBP1, MAP1S, NKTR, MAP3K2, CCDC9, SEC22B, MYH9, ARHGEF12, FRMD6, DDX3X, NEO1, TRA2A, SCAF8, DONSON, MFF, KANK2, SAXO6, NKAP, TRAM2, INTS12, IFI16, TJP2, RANBP3, SH3KBP1, MARK3, PRRC2A, XRN2, GOLPH3, SNX3, DNPH1, IL16, HCLS1, APTX, NACA, CLN6, RNF126, KIF2A, NR3C1, ZFP36L2, KIF23, ZBTB17, DENND4A, DNAJC9, SLC38A1, FAM53C, AARS1, PGM1, BAZ1A, NOL7, HJURP, ARFGAP1, PPP1R11, EDC3, TOMM34, EML3, ACIN1, NUP93, CDCA7L, HNRNPK, FLII, FRYL, VIRMA, SENP2, RPL24, RPLP1, SET, LSP1, CHD1, EZH2, CCNL2, U2AF2, RBMXL1, DDX42, DMXL1, KDM1B, TMX1, ARFIP1, MCM2, LIG1, NFATC2IP, DBR1, GAPDH, YIF1A, PIP5K1B, TMSB4X, WAPL, PPP6R1, EIF5B, BAZ1B, NF2, IRF2BP2, TMEM11, TPD52L2, TOPBP1, RPL12, ZC3H11A, PGM2, SMARCA5, UBE2O, PABIR1, PRPF38A, PDIA6, PICALM, PRKDC, TTC33, MAP4, PAXBP1, SRSF5, TMC8, CDCA2, HARS2, ZDHHC5, MCM6, SIK3, RBM5, RBM23, PSMD4, CAMSAP1, ARHGEF7, RGS14, OCIAD1, SRRM1, BCOR, RBL1, TP53BP2, FRMD8, EXO1, LDLRAP1, TOP2A, LCP1, ANKHD1, SETD2, RPS6, NOP16, SYNRG, SLBP, EPB41, BRD7, MAX, DNAJB6, DDA1, SQSTM1, CDYL, SRFBP1, SNX2, GON4L, CCNY, ZFP36, DDX21, MCM4, RPS6KB1, TIMM44, ZFC3H1, RBM12B, PRRC2B, PDS5B, ARID3A, GBF1, G3BP2, SNIP1, CENPI, CCDC86, GTF3C1, OTUD4, INTS6, EPS8L2, DEK, RPS3, TAGLN2, GLYR1, TSLIG2, IFNAR2, TFE3, RBM12, HDGFL2, WWP2, ZBTB38, RNH1, HNRNPD, TOMM70, CLK3, NUP210, KAT6A, NOPCHAP1, PEX16, RABGGTB, EVI2B, ARGLU1, PHRF1, N4BP1, TRMT1, TERF2, DTD1, TCEA1, GNAS, S100A11, AGO2, SH2D3C, RNPEP, DENND4C, PARD6A, IKZF3, PSMD8, NRROS, DDX24, PGRMC1, GPATCH11, TMF1, DDX17, E2F7, ADD3, DPM1, PDHA1, IMMT, EIF3F, UBXN7, MEF2C, FOXK2, TOP2B, DLGAP4, MLLT6, PIP5K1A, ZNF276, RHBDD1, NOP56, MTFR1L, HDAC2, TIMELESS, YJU2, PFKFB2, UBE3A, HSP90AA1, AKAP13, THAP4, MEF2A, SIN3A, IRAG2, PCNP, RNPS1, DDX41, NPM1, DCP1A, NCAPG, RSBN1L, NOLC1, PTOV1, DSN1, CAD, MTCL1, ARHGEF2, NUSAP1, NOL8, SF3A1, LARP4B, THYN1, HDLBP, PJA1, LBR, SNW1, ZNF638, VDAC1, ZCCHC8, RBBP6, MLH1, DOK3, SAMD1, VPS26B, MCRS1, SNRNP200, EIF3D, NCBP1, H1-3, CCNK, RBM15, EEF2, ATP13A3, PARP10, PALM2AKAP2, SH3BP5L, FLI1, SRRM2, OSBPL3, AGFG1, KIF13B, GRSF1, SH2B2, CEP350, GIGYF2, WDR26, PPM1G, TNS3, SETDB1, CFL1, USP36, PTDSS2, PSMB10, NOP58, SCAF1, VPS4A, AKAP17A, ARID1A, RNF169, MARF1, GPATCH8, ALKBH5, POGZ, PGK1, DSP, CAMKK1, PSIP1, MED14, DEPTOR, CDK12, PSME2, LUC7L3, HNRNPU, GGA3, C9orf78, KIF18B, TRIM33, AKAP1, MICAL3, DTL, TBC1D5, STUB1, TRIM28, CDK3, MPRIP, ALG9, HELLS, CAMKK2, RBM39, CD74, DNMT1, DHX16, PNN, SLTM, AHCTF1, ADAR, NPAT, TRRAP, SLC33A1, PLEKHA7, MTMR3, BRD2, RPRD2, PHF6, DPYSL2, CAST, RAVER1, WDR33, PCGF6, CWC22, RNASEH1, RMDN3, EIF4EBP1, NUFIP2, NOB1, DOCK8, AAGAB, RPL19, UTP18, SYMPK, LNPEP, BCL10, CLASP2, ZHX3, APPL1, NRBP1, ARFGAP2, LRWD1, ARL6IP4, SNRNP70, PXN, PIEZO1, LPIN1, ADD2, KIAA1217, MAPK3, PAPOLG, HUWE1, RB1, CHCHD3, TPI1, HMGN3, SUV39H1, CCNYL1, TRAM1, PRKAA1, GAPVD1, RCC1, ATP5IF1, HS1BP3, ICE1, PRRC2C, LUC7L, SRSF2, DKC1, TRIP12, RAF1, HCFC1, GYS1, RPS27, MTDH, POLR3D, CEP135, FOXK1, SIK2, CHAMP1, ARHGAP19, ZNF768, FBL, TERF2IP, ZRSR2, CYTIP, POLR1D, BCORL1, MLF2, MLLT3, CBLL1, PYCR2, BABAM1, UNG, ATG9A, CSNK2B, MINDY1, PSMD11, AFTPH, IARS1, SIPA1, LRRC41, HACD3, MGA, PPA2, SKP1, ARHGAP1, DDX52, HMGA1, RBM10, DENND5B, REPS1, CDK13, KIF21A, EML4, PYGO2, PRKD2, RPL14, RPL23A, SAFB, CLK2, ATAD2, CDK14, EEF1D, RFC1, SCYL2, MEF2D, SPTBN1, POLR1F, TBC1D10B, CEP131, EIF2B5, CANX, GOSR1, PRPF38B, TBC1D4, DAXX, WDR20, SGPP1, CLASRP, UBE2T, EVL, RPS6KA1, CARMIL2, JAKMIP1, IQSEC1, BAD, AATF, SNRK, UCKL1, NUP214, TCF20, TIMM8A, ANKRD12, ANLN, MAP3K1, ZNF318, BUD13, SRSF9, CNNM4, WBP11, NELFB, CCDC61, SUMO3, PTPN1, SIRT1, PBDC1, ARHGAP45, PTMA, RALY, SAMHD1, ACAP2, BRD4, CCDC88B, BUD23, FBXO42, BAZ2A, CLNS1A, SLC4A7, HSH2D, SERINC1, WNK1, PCYT1A, APIP, STK11IP, SMARCC1, GNL1, PNISR, MTFR1, KRR1, HNRNPH1, CALU, H1-4, LIPE, CCDC167, MDN1, PALD1, RFC3, RPLP2, NUCKS1, NDRG1, SLIRP, VIPAS39, PIKFYVE, STMN2, AP3D1, RBM26, PLEKHA3, SKA3, OPTN, STX12, RIC8A, ABRAXAS1, SLC35B2, TTC4, IKBKB, ATXN2L, SRSF3, TMEM201, AMPD2, RNF25, MAP7D1, PELP1, LSR, BCKDHA, PRDM1, AFF4, RIC1, SEPTIN9, PBXIP1, FUNDC2, PBX2, G3BP1, ETV6, ZZZ3, H1-10, CLASP1, PRDM2, STIM1, CCNL1, ZFR, PDE7A, ERICH1, GTF2I, COG5, KDM5C, IRF2BP1, RAB11FIP5, TMX2, TFAM, NFRKB, LASP1, RRM2, RBL2, CBL, RAPGEF1, ATP2A2, ATN1, TMEM184B, DYNC1H1, NAV1, TBC1D15, CNOT3, PEX10, REEP4, CUTC, ANKS1A, DDX23, SDAD1, FAM53B, COIL, KPNA3, MORC2, FAM117A, HSPB1, GART, PDCD5, BARD1, TASOR2, XRCC6, DDB2, ZNF740, DHX9, CDK1, KIF4A, KRI1, HMGN1, HTATSF1, SRSF10, COPA, LAT, THUMPD1, ARHGAP6, KIAA1143, PWP1, TACC1, PEA15, ESF1, NADK, GLCCI1, ANKRD54, NMT1, ARAF, PKP2, YBX1, MARK2, FMNL1, UCHL3, CCNH, ZCCHC17, HOMER3, PHF8, SZRD1, CCDC6, CHMP2B, AEBP2, DYTN, SRPK2, NUDC, ISCU, ATF7IP, SYNGR2, TRMT2A, SUDS3, PPFIBP1, ZBTB21, MCMBP, FIP1L1, CLEC16A, MED19, AFDN, UNC13B, PARN, ZRANB2, MOB1A, HNRNPAB, TMEM38A, PCBP2, BCLAF1, ACSL5, SURF6, ATAD1, U2SURP, PRKRA, MAP7, NCOA5, EIF4B, SP100, KMT2D, DNM1L, CDV3, MARCKS, CSTF2, PNPLA2, LRCH3, WDR44, ATP6V0A2, TFIP11, EIF4G1, UBE2J1, PHIP, LMNB1, STT3B, PDS5A, SH3BP1, CCNT1, TLE4, ATP5F1B, CPSF4, TXLNA, KIAA0930, HSPH1, ARHGAP15, METTL16, LRCH4, MELK, IBTK, NDRG2, CSDE1, YTHDC2, OTUD5, TRIM24, ITSN2, ABCF1, SCAF11, EEF1AKMT1, TRAPPC12, KLC1, POP1, PUM1, HEMGN, YRDC, RASAL3, ELL2, HDAC4, MAPK1IP1L, MYO18A, MED1, SMAD2, MPHOSPH10, RAD18, PSMD1, RAPGEF6, KIF21B, LMNB2, SUCO, PHF10, SUB1, WDR77, EIF4ENIF1, HNRNPA3, ROCK1, PFKFB3, NOC2L, ZMYND12, HMGN2, TCOF1, ZNF22, PGRMC2, IRF2BPL, PTK2B, PPHLN1, ZKSCAN1, ZFYVE19, GPS1, DDX5, PML, SON, RETREG3, RPL18A, OSBPL7, BIN2, NUP107, PPIG, BLTP3B, DENR, SKIC2, ARHGAP31, AP3B1, HNRNPM, R3HDM1, HNRNPH2, RBM15B, OXR1, BCLAF3, OSTM1, ARID1B, HSF1, ZNF326, SRSF7, SRSF4, DOCK4, ELF1, DEF6, DIS3L2, SCRIB, MBOAT1, ZC3HC1, SRSF11, MORF4L2, LIME1, PHF3, SAP130, FOXO3, RBM14, EBAG9, WDR37, EIF3A, MAP7D3, SEC31A, SSB, HNRNPA1, LMO7, MAPRE1, PRKAR1A, SLC3A2, HYCC2, ZNF687, SMG7, LCOR, CENPF, HERC1, RNF20, SF1, GTPBP1, SMC3, FKBP5, ADD1, IRS2, PKN2, TRIP10, PLEKHA2, KLC4, EDF1, CD2BP2, NCK1, HNRNPUL1, PRKD3, STBD1, BPTF, CDK17, PRKAR2A, RIPK3, LETM1, GATAD2B, DOCK2, AHNAK, LSM12, ACTR10, POLR2A, ABI1, THOC2, ZNF217, PTGES3, CHD7, WDR43, NUP155, F11R, VDAC2, ID2, LIG3, CD2AP, ATRIP, TBC1D9B, USP16, USF2, RSF1, NUP88, KTN1, NOL12, NCAPD3, NOP2, LARP1, H1-2, STK24, SNAP23, PRR14, C1orf35, CAP1, UIMC1, PSMA3, KMT2B, TNFAIP3, AAK1, PRP4K, CCAR2, PI4KA, TOR1AIP1, ELOA, CARMIL1, MTOR, TNFRSF17, IREB2, UBAP2L, RIOK2, DNPEP, ZNF85, LARP7, HAUS8, ZMYND8, NONO, BNIP2, CD44, BYSL, NELFE, ESYT2, COBLL1, BMS1, RSRC2, MAVS, GTF3C2, TRPM7, PPP1R12A, CDK7, MPST, YTHDC1, DCAF15, SEPTIN7, PUM2, LRRFIP2, UFD1, KLF13, PDCD4, C12orf43, PCF11, TOM1, LSM14A, UBR4, GAB1, UBA1, DOCK7, NIPBL, ACTL6A, USP20, TMCC2, PAFAH1B2, LPXN, NANS, PI4KB, CTDSPL2, STRIP1, PTPN7, RCSD1, NUP98, PPM1H, GIGYF1, LRRFIP1, RCHY1, TP53BP1, RCOR3, RFX5, PNKP, MYSM1, PRCC, MYO9B, MAPK14, RLIM, EIF4G3, OSBPL8, PANK2, LEMD2, BOD1L1, OFD1, SRSF6, PHC3, MFAP1, RPS2, KNL1, CENPC, RRAGC, ORC1, SACK1G, THOC5, NCAPH2, MAP4K1, HNRNPC, PFKL, SUMO1, RPUSD2, MTM1, ZC3H18, ZC3H15, SMARCA4, NBN, GPATCH4, INCENP, ZNF622, DBNL, STMN1, ITPRID2, RPP38, RRBP1, SCAP, FKBP15, COPE, BRD1, FMNL2, RHBDF2, ASH2L, RICTOR, NCBP3, MEIS1, DDX39A, ARHGAP17, CBX8, YEATS2, PAK2, VAMP4, HSP90AB1, ZGPAT, FAM91A1, MDC1, RPGR, YBX3, SEMA4B, ERC1, HSP90B1, TRAFD1, RBM33, C1orf21, CHD4, ITGA4, C2CD2L, MVB12A, COPB2, OBI1, CSTF3, DUT, PPP6R3, NUCLEOLIN, CHAF1B, RBM4B, THRAP3, RANBP2, SNX1, FHOD1, NAP1L4, ARHGAP30, DYNC1LI1, CPSF6, WIPF1, PRPF40A, CIC, PPP4R2, CIRBP, DOCK9, POLD3, DPF2, IWS1, NUMA1, KAT7, MATR3, TMC6, SELPLG, TMCC3, KLC2, PLEC, NEK1, MYBBP1A, RPS9, RPS17, PPP1R3D, H1-6, BCL2L11, GPBP1L1, ZNF148, TPD52, HDAC7, CARHSP1, CEP250, CTPS1, CLSPN, SEPTIN1, SMARCC2, ORC2, CWC25, ATF2, PRPF3, CSNK1E, SPEN, GUCY1A1, RFTN1, RRP1B, RBM4, BORCS6, EPB41L2, ATXN1L, IRS1, ERN1, CDK9, RALGPS2, HECTD4, NBEAL2, DIDO1, HAT1, KPNA6, RUNX2, KDM2A, EHBP1L1, CDK16, EAF1, CNOT12, MAGED2, VCPIP1, BCL9, PLA2G4A, PCM1, INPP5D, MIS18BP1, ZC3H13, RASSF2, MEPCE, H4C1, RUBCN, CENPA, PBK, PPFIBP2, SF3B1, GRK2, LIMD2, RBM34, SEC62, PHKA2, CDCA5, MAST3, DSTN, SPAST, ADSL, SPAG9, TRA2B, USP5, CTR9, ARPP19, TBC1D1, GFPT1, ARFGEF1, ITGB1BP1, ANAPC1, NASP, RBM22, WIZ, UBE4B, CDK2, RPL4, PRPSAP2, TLE3, PI4K2A, SPECC1, VIM, H1-5, EIF4H, ADAM10, ILF3, RSL1D1, CPSF2, SCAMP3, VAPA, LYN, NUP153, OTULINL, PPP1R7, GTSE1, ZNF316, ARHGEF6, CCM2, METTL1, SUN2, SMC4, HDGF, LIN54, PTBP1, KANSL1, SRRT, DPY19L1, CHERP, PA2G4, MAPRE3, NEK7, HIRIP3, BBX, ALDOA, OSBP, USP39, JPT1, PIAS1, SF3B2, UBR5, PTPN6, SNTB1, BRAF, ZNF106, PPP1R18, DENND1A, PBRM1, MINK1, TOGARAM2, NFIL3, GSK3B, KHSRP, KCNAB2, SUV39H2, HP1BP3, SGTA, ZC3H4, EIF2A, EPS15L1, BCAP31, SRSF1, CHAF1A, RBM17, ARFGEF2, ENSA, RPS28, KMT2A, IQGAP2, NOM1, NHERF1, NRDC, DOT1L, RTN4, ORC6, VPS4B, ARHGAP35, THOC1, SARNP, HDAC1, SERBP1, DCAF10, PAXX, ACLY, LEO1, ING5, TOMM22, ARHGDIA, LAS1L, RBM8A, KHDRBS1, HNRNPA2B1, ESCO2, ACACA, C1orf52, RIF1, XRCC1, ZC3HAV1, MTMR10, TMPO, AAAS, H2AX, SHC1, RABL6, NSUN2, SEC61B, EP400, DDX54, FDX1, RBMX, CYBA, CAMSAP2, MIDEAS, MSH6, ZC3H14, PSMD2, USP24, SUGP1, MYCBP2, FNBP4, CDKN1A, SCAF4, MBD1

Column: 41467_2020_15521_MOESM4_ESM.xlsx-1_9_AMO1_15_nM_Cfz_phospho-Gene
Caption: phosphorylation and the IR signature are causally linked. To investigate this question, we considered SRSF**1**  Supplementary Data 1
Genes (1088): ADNP, EIF3J, HDGFL2, TRA2B, SMAD2, HP1BP3, MYEF2, CCNY, DCP1B, PGRMC1, HYCC1, EIF4EBP1, RIOX2, BUD13, RPS6KA1, KANK1, PML, GOLGA4, EDC4, ABI1, MAP3K1, CDYL, MFAP1, CNOT12, CYTIP, SP3, LSP1, TERF2, ZC3H18, FMNL1, PLCL2, PRKRA, DDX41, AMPD2, FXR1, ARFGAP2, RPLP1, CAMKK1, TRIM25, GLCCI1, AP1AR, HMGCS1, RFX7, NCOA3, VPS4B, DPM1, PRCC, SRSF2, DDX21, TRAFD1, SH3BP5L, SLC4A1AP, GIT1, JPT1, GRK2, ARHGAP5, TARS1, NOP56, RTN4, ZNF768, SLCO4A1, ABCC4, CHERP, ATP13A3, ZCCHC8, SACK1G, NUMB, GTF3C1, SAC3D1, HCFC1, CDK2, RPS27, SOS1, NCOA5, DDX5, PPFIBP2, SAFB2, NIPBL, NUF2, PLEKHF2, SMARCAD1, ANKRD12, PGK1, BPTF, RBM39, ARHGAP30, GPN1, FAM117A, TRPT1, FMNL2, WDR70, ITGA4, ESF1, HLA-A, DUT, PGM3, ADD3, BRD7, ARFGEF2, CAMKK2, BRD4, TXLNA, CCDC9, SF3A1, SRSF11, RBM17, SND1, WBP11, LEO1, RMDN3, PAPOLG, CHAF1B, UFD1, USP16, TOP2A, NRBP1, CAMSAP1, USP15, MLF2, POLR1F, PDHA1, LAS1L, UBXN1, STK11IP, USP8, HID1, MORC2, TALDO1, TTC7A, XRN2, CDC23, SRSF1, ZC3H4, SAFB, SLTM, PHF6, PNN, VPS26B, TTC33, VAMP4, PAK4, NKTR, STAT3, NMD3, POGZ, OS9, MYCBP2, LYN, ATP2B1, BAD, CLNS1A, SRSF7, TXLNG, TLK2, HNRNPUL1, CASC3, CIRSR, ARAF, WDR44, UTP14A, AP3B1, AHCTF1, FLNA, PSME2, RBM6, HSPH1, KHSRP, ARID5A, RPTOR, YTHDF2, SUPT5H, ZNF318, MDC1, TRIP12, NUP88, SELPLG, NKAP, HDAC4, HNRNPH1, REPS1, IL16, NUP93, DOCK11, ELL, CAMSAP2, PDE7A, PDIA6, MVD, TP53RK, CUX1, EAF1, TOP1, GIGYF1, PPFIA3, SNX3, SRSF8, UBAP2L, HMGN3, RANBP2, RBM5, OSBPL3, USP36, CAP1, C12orf43, RNF20, SDAD1, PLEKHA2, PHACTR4, FUNDC2, RALGPS2, MAP7D1, KMT2D, GTF2I, CSNK2B, CCNYL1, SPAST, RTN3, APBB1IP, OXSR1, NSUN2, RBM33, PFKFB3, G3BP1, TRA2A, UTP18, PNKP, IRF2BPL, TLE3, RASAL3, EIF4G3, DNAJC1, UBTF, EVL, ATG2B, PRKD2, HNRNPA3, ZFR, SRPK2, STOML2, HNRNPA1, HNRNPK, DNAJC7, SQSTM1, ZC3H8, NELFE, CCDC43, TRAM1, R3HDM2, KAT6A, SLC16A1, CHD7, RALBP1, ARHGAP1, PUM1, NAP1L4, RNF113A, RPUSD2, SIRT1, RPL23A, PIKFYVE, IFT43, ASMTL, ZNHIT6, SRP72, PRKAR1A, ZNF316, EHMT2, CHAMP1, RNF4, ARHGAP15, TOMM70, ARID1B, PDCD4, MARCKS, HNRNPH2, ATXN2, TNFRSF17, MATR3, NOC2L, PTMA, STRIP1, CARMIL1, SMC3, GTPBP1, TMF1, GPATCH1, SCAMP3, LIG3, ARMC10, ANKRD27, REEP4, SLC35B2, BRD1, PPIG, SRSF5, ANKZF1, CHD1, ADSL, GBF1, ANKRD28, WDR77, INPP5D, TPD52, SLC35H1, UTP3, CLTC, OPTN, OSBPL11, FOXK2, GAPDH, RICTOR, PSMD8, CTR9, CALU, SRSF10, DTD1, AEBP2, COL19A1, SCAF1, KANSL1, STK24, NOP2, TOP2B, RAB11FIP5, CTNNA1, DOCK7, CCNL2, MYBBP1A, PCM1, LIMD1, SEC61A1, ZNF830, SMARCC1, H1-3, MAP4, MCM6, MAT2B, FRMD6, EPS8L2, RNASEH2A, SGTA, KIF4A, FAF1, BRCA1, HSP90AB1, RAB3IP, SON, MAX, IRAG2, STK11, GATAD2A, PPP6R3, TBC1D10B, TBC1D15, CAMK2D, ZFYVE19, VIM, RCC1, PDS5B, PCBP1, RAPGEF1, ICE1, UBE2O, RAF1, SLC4A7, OTUD5, DOCK8, KAT8, RBM12B, NR2C2, TCF3, PPP1R10, SSB, BLTP3B, NPM1, KDM2A, GNL1, LRWD1, SRSF6, ALDOA, MAPRE1, CDK1, FBL, YRDC, NSFL1C, MYO18A, SEPTIN9, EPRS1, STAT1, SNW1, CLASP2, PEA15, MCM2, SP100, MICAL3, PTPN7, C1orf52, ABRAXAS1, GOSR1, KRI1, THUMPD1, ARL6IP4, PPP1CB, DIS3L2, CDV3, SPTBN1, ZC3H14, HNRNPA2B1, EIF4A3, ENSA, LPIN1, PELP1, SMARCA4, VDAC3, UBR5, ZMYND12, ESYT1, UBXN7, MSN, STT3B, STX4, RNASEH1, ZC3HAV1, EIF4EBP2, INTS9, TERF2IP, H1-10, CBLL1, SMARCA2, OGFR, RBM12, VDAC1, LIG1, LDLRAP1, RPRD1B, SSR1, PLXNC1, CEP43, ZNF460, SP1, EEF1D, DKC1, ZNF609, CAD, PSIP1, PHRF1, HUWE1, KDM2B, AP3D1, SAMD9, PGM1, WIPI2, MAP1S, IGF2R, CCDC97, RBM7, NUP155, EIF4G2, PHF3, KIDINS220, AKAP11, SNAPIN, PBRM1, SRSF9, SH3GL1, ARHGEF2, COG3, BCLAF1, TERF1, FKBP15, TRIM28, USP5, ACACA, MTFR1L, SH3BP1, NFIC, MCRIP2, EIF3B, TMX1, PHIP, MEF2C, PRKCB, SNAP23, ADAM22, PRKDC, COPB2, GIGYF2, MED1, MAGED2, CCDC86, RRAS2, PSMD1, ZFYVE26, SRSF4, RBBP6, ADD1, MELK, COIL, RPL18A, HEXIM2, SIN3A, ARHGEF1, ARID3A, LSM14A, ATRIP, DDX47, RBM10, RNPC3, PPP1R12A, KIF21B, ARHGEF11, GATAD2B, NCBP1, COPA, EIF4H, INTS3, YAF2, HMGN2, PRPF3, TMEM201, ARHGEF6, DYNC1H1, PTGES3, DDX3X, RABL6, RAD18, TPI1, ZFC3H1, PABIR1, HDAC1, TNS3, PFKL, PPHLN1, SLC38A1, SGPP1, TOX4, SKA3, SSRP1, NEDD4L, RBM4, RBM15, MARF1, ATF7IP, RNH1, SCNM1, RSBN1L, CAST, SF1, MYH9, IKZF3, SEC31A, SMARCC2, DDX51, HAT1, WAPL, CDS2, CHEK1, BRD8, KLF3, ABI2, RAB11FIP1, NOLC1, ARHGAP9, SEC61B, TAGLN2, KDM5C, PPIL4, DENR, LRRFIP2, BLVRB, CD74, NDRG1, PPP1R11, DNM1L, DNMT1, FAM53B, FXR2, CDCA8, PSEN1, KHDRBS1, POP1, LUC7L, DNTTIP2, ARHGAP35, ARHGAP45, PAXX, ERICH1, BABAM1, PNPLA2, NCOR1, SIPA1L1, STUB1, DENND4A, SMC5, PTK2B, RETREG3, BAG3, MTDH, ABCF1, CDK3, GPRIN1, EIF4B, CIC, XRCC1, RABEP1, RANBP1, PIEZO1, RBM15B, MCMBP, IARS1, ILF3, RAVER1, SORBS3, NUSAP1, PSMA3, SMARCA5, RANBP3, PRPF38B, HNRNPM, MEPCE, EFR3A, FLNB, MIEF1, SLAIN2, RPS2, SRFBP1, TCOF1, EIF2AK3, HSPD1, SUDS3, KIF21A, IWS1, GPATCH4, DIDO1, RABGGTB, MED19, EVI2B, CCT3, CCNH, LIPE, ARHGAP4, SURF6, UGP2, KRR1, SRRM2, CNOT4, CENPB, HSP90B1, SCRIB, DENND4C, FNDC3B, SIK2, PHF8, ZNF638, GTF3C4, NDRG2, RNF213, MIOS, CLASP1, RRBP1, HMGA1, PDCD5, LARP4, ELF1, GMIP, SERBP1, PRKCD, ARHGAP17, TRRAP, SUB1, METTL1, ITPR3, CHCHD3, KCNAB2, PRPSAP2, AKAP17A, H1-4, LCP1, ATF2, RNF123, GAPVD1, GPATCH8, DHX16, DNAJC5, DDX54, PRPF40A, WDR33, TFPT, ZBTB38, TFEB, EEF2, CLINT1, USP39, MTCL1, CDK11A, ANKLE2, G3BP2, AAK1, TIAM1, PAGR1, POLR2A, DYNC1LI1, TMPO, HARS2, ALKBH5, RBM14, CENPA, FRYL, PAK2, PPP1R7, NOP58, LMNA, PHKA2, PLEC, SAP130, ARFIP1, ARHGAP21, LMNB1, FBXL20, KLC4, CDK18, EML3, HSP90AA1, CDK16, GPI, EML4, YBX1, TFIP11, BAZ1B, HNRNPD, NUMA1, DDB2, PFKFB2, TJAP1, POLR1G, UBE2J1, ALG3, YTHDC1, SLC3A2, MPHOSPH10, PAXBP1, SUFU, ZEB1, LEMD3, NUCLEOLIN, THOC2, PCYT1A, SH3BP2, EZH2, FAM53C, PANK2, PRKAR2A, RAP1GAP2, CANX, NELFB, RBMXL1, AAAS, STMN2, NEK1, NUP35, KTN1, UIMC1, EPB41, HDAC2, MTA1, TJP2, NOB1, RIF1, CCT8, TRAF2, HASPIN, HIRIP3, FHOD1, PUM2, LMO7, NECTIN1, NBN, KIAA1217, MIDEAS, NHERF1, PA2G4, NBEAL2, FTSJ3, RAN, LRRC8A, IFI16, MEF2D, SYNRG, HMG20A, USP20, TMSB4X, RPS6KB1, H1-5, BOD1L1, RB1, NUDC, C9orf78, PPA2, OSBP, NUP98, CENPC, CFL1, PRRC2A, PALM2AKAP2, RNF169, ARHGEF7, GFPT1, KDM1A, DPYSL2, NUP210, RRP1B, CUL4A, NUP214, KDM3B, LRCH4, H4C1, ORC6, PSD4, SNX2, DDX10, RNF31, STIM1, ESYT2, HMGN1, EIF5B, TBC1D1, SUMO1, ETV6, DBN1, MACF1, SEC22B, DCP1A, C2CD5, RSL1D1, SPN, ZDHHC5, RBM8A, RIPOR2, EIF4G1, ZMYND8, ANKRD34A, MVB12A, ZC3HC1, DOCK10, SRSF3, CPSF7, UBA1, YJU2, NUFIP2, TTLL12, ACLY, LASP1, ATAD2, SMC4, CSTF3, SNTB2, ARID1A, ATXN2L, PBDC1, MYL6, CDK12, TCEA1, MPRIP, MAP3K2, SH3PXD2A, ADAR, FOXK1, LARP7, HSPB1, OSBPL7, RBM34, BYSL, LMNB2, RALY, NUP50, SH2B2, TMC8, MED14, SFSWAP, RBM23, MAVS, CCNL1, PAFAH1B2, ITSN2, MSH6, ATRX, PARP4, LNPEP, CARHSP1, CD2BP2, PRP4K, SAMHD1, KMT2B, CETN2, SYTL4, CWF19L2, RPLP2, AKAP13, KPNA3, NCOA2, RIPK3, BIN2, TAF12, ZBTB21, HNRNPAB, POLD3, NUCKS1, SOX5, TOE1, GLYR1, MCRS1, ARHGEF12, RPL14, HNRNPC, ZC3H11A, CRTC2, MKI67, OCIAD1, SZRD1, ACIN1, PGM2, IQGAP2, ZNF740, CDK17, PABPN1, PHC3, ZBP1, FNBP4, RSRC2, RPS17, ZNF326, SRRM1, LARP1, KLC2, MBD1, ANKS1A, CCAR2, RLIM, BAZ2A, WDR74, RNASEH2C, HS1BP3, SYAP1, ASH2L, HTATSF1, DNPH1, MAP4K1, ZGPAT, AIFM1, TOMM34, DOK3, PPP1R18, AARS1, TPD52L2, HMBOX1, TP53BP1, PRDM2, TRAPPC12, PWWP2A, CEP170, CD44, SH3KBP1, MPHOSPH8, RNPS1, TOR1AIP1, NCAPG, BANF1, RUNX2, NET1, FIP1L1, JUNB, PCF11, MAP7D3, NAGK, MTOR, PDS5A, VIRMA, H1-2, ATXN1, SRRT, SNRNP70, RPS6, TBC1D5, EIF2A, NUDCD2, HCLS1, CDK7, PRDM1, RPRD2, DDX24, XPO4, PWP1, SRF, SRCAP, TSLIG2, RHBDD1, IRF2BP2, LSR, SUGP1, RBMX, EPS15L1, WARS1, ARNT, NOM1, SNIP1, SLAIN1, TBC1D4, PEX19, PGRMC2, ZRANB2, DSTN, ITPRID2, MAPK1IP1L, C1orf21, NRF1, DHX29, VPS50, FLCN, CLK3, NACA, DNAJB6, MVP, R3HDM1, ARGLU1, BMS1, UBN1, CTPS1, HBS1L, FNBP1, ZNF217, WIPF1, SCAF11, SART3, BCL2L11, DDX55, HDGF, EHBP1L1, BNIP2, EIF2S2, IQSEC1, COG5, RSF1, FKBP5, HDAC7, LARP4B, STK26, MAP3K20, RBBP8, PTOV1, TRMT1, STMN1, NRDC, SF3B2, RPS3, INTS10, BCL9, CARMIL2, CHMP2B, WTAP, SUZ12, ATP6V0A2, HNRNPU, HSF1, PPP1R3D, PI4KB, ZNF687, U2AF2, AHNAK, SYMPK, KLC1, HIC1, TP53BP2, PTPN6, PRKD3, CBFB, RCSD1, SENP1, DGCR8, SLIRP, CLASRP, PRRC2C, RFTN1, THRAP3, STX10, DDX1, NOL8, ZC3H13, PSMD2
